Paper: PMC6892747
Gene lists read by software from the paper's tables and supplementary files (Rummagene). Names were converted to human gene symbols, whatever the organism studied; row order is not kept.

Column: fcvm-06-00175.nxml--Gene
Caption: control, using both surrogate studies and direct comparisons of patients and asymptomatic control subjects. **Table 1**  Associations between candidate gene alleles and susceptibility to induction of vasovagal syncope on tilt table testsACEAGTATR1EDN1EDNRAGNAS1GNB3GNG2RGS2ADRA1AADRB1ADRB2ADORA2ASERTDBHCHRM2KCNJ3KCNJ5
Genes (17): KCNJ3 ADORA2A GNB3 RGS2 EDN1 DBH ADRA1A ADRB2 GNAS CHRM2 EDNRA KCNJ5 GNG2 ACE AGT SLC6A4 ADRB1
